Paper: PMC5959213
Gene lists read by software from the paper's tables and supplementary files (Rummagene). Names were converted to human gene symbols, whatever the organism studied; row order is not kept.

Column: joem-60-0469.nxml--Subcategory
Caption: Cluster analysis was based on 2**3**  MiRNA Enrichment Analysis Results for Three K-Mean ClustersStem CellsInflammation mediated by chemokine and cytokine signaling (P00031)Cytokine–cytokine receptor interaction (hsa04060)Cell adhesion molecules (hsa04514)Stem cellsBurkitt lymphomaCarcinomaMelanomaAIDAANKRD17CCNB2CSNK2A1DHX9IPO7LTA4HNME4PTGES2RPS24
Genes (10): AIDA ANKRD17 CCNB2 CSNK2A1 DHX9 IPO7 LTA4H NME4 PTGES2 RPS24
